Gene lists read by software from the paper's tables and supplementary files (Rummagene). Names were converted to human gene symbols, whatever the organism studied; row order is not kept.

Genes (14): AURKA, BARD1, CDK2, CREBBP, DDX5, EP300, GPX4, MDM2, RPA1, SIRT1, SLC7A11, TERF2, TP53, UBE3A
Column: OMCL2023-6897268.nxml--Abbreviation_of_gene
Caption: be a part of the TRF2, p53, and ferroptosis-related protein network (Figure 5(a) and **Table 1**  List of proteins in TRF2-p53-SLC7A11-GPX4 interaction networkAURKABARD1CDK2CREBBPDDX5EP300GPX4MDM2RPA1SIRT1SLC7A11TERF2TP53UBE3A

Paper: PMC10129434
